Paper: PMC12269043
Source: Rummagene, which extracts columns of genes from supplementary tables. Genes are given as human symbols even where the study used another organism, and not in the table's order.

Column: mmc4.xlsx-Sheet1-UCSC_RefGene_Name
Genes (565): ACTL9, ADAMTS16, ADAMTS17, ADAMTS2, ADAP1, ADCY5, ADCY8, ADGRA1, ADGRB1, ADGRB2, ADGRD1, ADORA2B, ADORA3, ADRA1D, ADRA2A, AGRN, AKR1E2, ALDH1A3, ALOX5, ALPI, ALX1, ALX3, ALX4, AMIGO1, AMN, ANKLE1, ANKRD24, ANKRD33B, ANKRD34C, APBB1IP, APC2, APOA4, ARC, ARHGAP35, ARHGAP40, ARX, ASCL2, ATCAY, ATP10A, ATP8B3, B3GNT6, BARHL1, BARX1, BCAT1, BCL6B, BHLHA9, BHLHE22, BNC1, BNIP3, BRSK2, C10orf88, C14orf39, C1QL1, C1QL2, C1QTNF12, C2CD4C, C3orf70, C5orf47, C8orf88, CABP7, CACNA1E, CACNA2D4, CACNB1, CACNG8, CALHM1, CATSPERZ, CBLN4, CCBE1, CCDC74B, CCM2L, CCND2, CDC42BPG, CDH2, CDH4, CDK5R2, CELSR1, CELSR3, CERS4, CES4A, CFAP74, CHCHD5, CHD5, CHP2, CHRNA4, CHST7, CILP2, CIMIP2C, CKAP4, CKB, CLDN11, CLEC4G, CLIC6, CLVS2, CNGB1, CNIH2, CNPY1, CNTN4, COL16A1, COL22A1, COL24A1, COL6A2, COMP, COXFA4L2, CPE, CPLX1, CPN1, CR1L, CRHBP, CRLF1, CSGALNACT2, CSMD2, CUX2, CYP1A1, CYP2U1, CYP46A1, CYTH3, DACT2, DACT3, DCAF12L2, DCAF4L2, DDAH2, DDN, DENND1C, DENND2D, DES, DISP2, DLK1, DLX5, DMRT1, DMRTA2, DNAH10, DNAH17, DOK6, DPEP2, DPH1, DRD4, DSCAM, DSCAML1, DUOX2, DUSP9, EBF3, EBF4, EGFLAM, EGR3, ELANE, ELAVL4, EMX1, ENOX1, EPB41L3, EPS8L2, ESPN, ESPNL, ESYT3, ETNK2, EXOC3L2, EXOC3L4, FAM110B, FAM167B, FAM184B, FAM20C, FAM222A, FAM53A, FBN2, FBRSL1, FCGBP, FGD1, FGF19, FGR, FIGLA, FLRT2, FMN2, FOXF1, FOXG1, FOXI2, FOXI3, FOXO1, FREM3, FRMD8, GABARAP, GABBR2, GABRD, GAL, GALNS, GALNT17, GALNT9, GALR1, GATA4, GATA5, GCM2, GDF10, GDF6, GFPT2, GLB1L3, GLI3, GLP1R, GNA12, GNG8, GPM6B, GPR149, GPR26, GPX7, GRAMD2A, GRID1, GRIK3, GRIN2C, GRK7, GRM3, GRM6, GRTP1, GSDMD, GSG1L, GSX1, HCK, HCN2, HCN4, HECW1, HIC1, HIPK4, HLA-DPB1, HLA-DQB2, HLX, HMCN2, HMX2, HOXA5, HPCA, HRH3, HS3ST4, HSPA12B, HSPA6, IGF2BP3, IGSF9B, ILDR2, INA, IQSEC2, IRS4, IRX1, IRX4, ITGA2B, ITGAX, ITPR3, KCNA4, KCNA5, KCNB1, KCNG2, KCNK13, KCNS1, KCNT1, KDM4B, KHSRP, KIAA1210, KIAA1614, KIF26B, KLF13, KLHDC8A, KLHDC8B, KLHL14, KLHL17, KLHL21, KLHL29, KLHL30, KNDC1, KPRP, KRABD3, LAMA1, LAMP1, LHFPL3, LHX1, LHX2, LHX4, LIME1, LIN28A, LMF1, LMTK1, LMX1A, LMX1B, LOC728743, LPAR3, LRRC55, LRRC71, LYPD6B, MAFB, MAGI2, MAGOH, MAOA, MAP3K6, MAPK8IP1, MAST1, MCIDAS, MEGF6, MEIOC, MESP1, MFAP3L, MGARP, MKX, MLNR, MMP17, MMP9, MOGAT3, MORN1, MPPED1, MRC2, MRGPRE, MUC5B, MUC6, MXRA8, MYO1F, MYO3A, MYOD1, MYT1L, NCAM2, NCAN, NCLN, NES, NEUROG3, NFIX, NGB, NID2, NKD1, NKX2-1, NKX2-2, NMBR, NOTCH1, NPAS4, NPBWR2, NPPC, NPY, NR2E1, NR5A1, NRK, NRL, NRSN1, NWD2, NXPH4, OBSL1, OCA2, OLIG2, OLIG3, ONECUT1, ONECUT3, OPCML, OPRD1, OSBP2, OSR1, OTX1, PAPLN, PAX5, PAX6, PAX9, PCDH17, PCP4L1, PCSK1, PCSK1N, PCSK4, PDE3A, PDE4DIP, PDX1, PEAR1, PGBD5, PIEZO2, PITX3, PKD2L2, PLCB2, PLCXD3, PLEKHF1, PLEKHG4B, PLEKHO1, PLPPR3, PLXDC1, PLXNA3, PLXNC1, PNKP, PNMA2, PNPLA5, PODN, POLRMT, POM121L2, POU2F3, POU3F3, POU4F3, PPM1E, PPP1R3F, PRDM14, PRKCG, PRKD1, PRPH, PRR23C, PRR35, PRRT1, PTCHD1, PTH2, PUSL1, PYGO1, QTGAL, RAB32, RAD52, RADIL, RASA3, RASL10B, RBFOX3, RBM20, RBPJL, REC114, REXO1, RFX8, RILPL1, RIMS1, RIPPLY2, RND2, ROR2, RORA, RPH3AL, RPS15, RSPO3, RTP5, SALL3, SCGB3A1, SCML2, SCN4A, SCN8A, SDHAF1, SEMA6B, SEPTIN5, SERPINB9, SFRP2, SGIP1, SGTA, SH2B2, SH2D3A, SH3PXD2A, SHANK3, SHC2, SHH, SHISA7, SIX6, SKI, SKOR1, SLC17A6, SLC17A9, SLC43A2, SLC45A1, SLC46A2, SLC6A11, SLC6A16, SLC6A19, SLC6A2, SLC6A5, SLC7A14, SLC7A2, SLC9A3, SLFN12L, SLIT2, SMIM11, SMPD3, SNX29, SORCS2, SORCS3, SOST, SOWAHD, SOX14, SOX17, SOX21, SOX7, SPIB, SPNS2, SPTBN4, SRCIN1, SRRM3, SSTR4, SSU72, ST8SIA5, STK32B, SULT4A1, SV2C, SYCN, SYT17, SYT7, TAFA5, TAMALIN, TAS1R3, TBC1D16, TBX2, TBXT, TCF15, TCF21, TEKTL1, TENT4A, TENT5D, TFE3, TFPI2, TFR2, TGM6, THBS2, TIPE3, TLCD3B, TMEM121, TMEM163, TMEM175, TMEM185B, TMEM229A, TMEM233, TMEM278, TMEM74B, TMTC1, TNRC18, TOP1MT, TP53INP2, TPPP, TRABD, TRIL, TRIM58, TRIM71, TRPC6, TRPM5, TTI2, TUBB2B, TUBB3, TYK2, UBTD1, UCN, UNC5CL, UNCX, VAX2, VENTX, VIPR2, VWC2, VWF, WDR18, WIZ, WNT1, WNT5A, WNT9A, XKR6, XKR7, YAF2, YPEL1, ZBTB46, ZDHHC8, ZFP82, ZFPM1, ZFR2, ZFTA, ZFYVE21, ZIC1, ZIC2, ZNF347, ZNF362, ZNF426, ZNF469, ZNF492, ZNF513, ZNF536, ZNF546, ZNF560, ZNF582, ZNF600, ZNF790, ZNF793, ZNF816, ZNF83, ZNF835, ZNF875, ZNF880, ZNRF4, ZYG11A, ZZEF1
